Paper: PMC10009546
Gene lists read by software from the paper's tables and supplementary files (Rummagene). Names were converted to human gene symbols, whatever the organism studied; row order is not kept.

Column: mmc1.docx-1-TAV-TAA_vs_Control
Caption: Supplemental data
Genes (18): PLPP1, PLTP, VAPA, FADS2, LPCAT4, PLA2G4A, SCD, EBP, NCEH1, CHKB, FDPS, IDI1, LDLR, LPCAT3, FADS1, HMGCR, SLC22A5, ELOVL1
